Paper: PMC9729231
Source: Rummagene, which extracts columns of genes from supplementary tables. Genes are given as human symbols even where the study used another organism, and not in the table's order.

Column: 42003_2022_4263_MOESM7_ESM.xlsx-Supplementary_Data_4-Unnamed_2
Caption: 106 interaction pairs of DECs-DEMs were obtained, including 37 circRNAs and 19 miRNAs (Fig. **4**)  Supplementary Data 4
Genes (27): AACS, CCDC18, CCT6B, COP1, CREBBP, EEIG2, EP300, FDFT1, FKBP5, GALC, GNB4, HIVEP2, KLHL24, KMT2E, LRBA, MARK3, RCOR1, REPS2, RHBDD1, SCAMP1, SLC11A2, TIA1, TTC17, UBAP2, UBXN2A, USP12, ZMYM4

Column: 42003_2022_4263_MOESM6_ESM.xlsx-Supplementary_Data_3-Unnamed_2
Caption: total of 222 DECs were detected between the H and L groups (Supplementary Data **3**)  Supplementary Data 3
Genes (191): AACS, ABLIM1, ACAD9, ADAM17, ADGRA3, AFTPH, AGAP1, AHCTF1, AKR1D1, ANKRD12, AP3B1, APOOL, ARFIP1, ARHGAP18, ARIH2, ARPC2, ATAD2B, ATXN10, ATXN2, BTRC, CAPN7, CCAR1, CCDC158, CCDC18, CCDC77, CCNI, CCSER2, CCT6B, CDK19, CDKAL1, CEP20, CEP63, CERT1, CHD9, CHM, CNOT10, COP1, CREBBP, CROT, CUEDC1, DCTN4, DENND4C, DGKH, DPY19L1, EARS2, EED, EEIG2, EFNB2, EIF2AK4, EP300, EPS15, ERC1, ESCO1, EXOC6B, EYA2, FAM120A, FAM169A, FARP1, FDFT1, FILIP1, FKBP5, FNDC3B, GALC, GGCX, GIGYF2, GNB4, GNPDA1, GPATCH1, GSPT1, GTPBP8, HACL1, HARS2, HDAC9, HIVEP2, HMGXB3, ILKAP, ITIH4, KDM2B, KDM5A, KIF1B, KLHL24, KLHL3, KMT2E, LARP1B, LIMA1, LMAN1, LRBA, LRP6, MACF1, MAP3K2, MAPK9, MARCHF7, MARK3, MDFIC, MED6, METTL8, MGA, MORC3, MPHOSPH9, MRPS9, MRTFB, MTR, MVP, MX2, MYO3B, NDUFB2, NDUFS1, NFKB1, NRCAM, NUP214, PAAF1, PEX1, PHF21A, PHIP, PHLDB2, PHLPP1, PKN2, PLEKHA1, PLOD2, PNPT1, POLK, PPFIBP1, PPP2CA, PPP2R5A, PPP4R3B, PPP6R2, PRPF3, PSPC1, PTK2, PTPN11, RALGPS1, RB1CC1, RCOR1, REPS2, RHBDD1, RNF121, RNF216, ROCK1, RPS6KC1, RPTOR, SAE1, SBF2, SBNO1, SCAMP1, SEC24A, SFMBT2, SIRT1, SLC11A2, SLC22A3, SLC25A14, SLC4A8, SLC52A3, SMC3, SNAPC3, SOS1, SPAG9, STAG1, STK33, STX8, SUPT6H, SVIL, TASOR2, TCF12, TFCP2, TIA1, TOP1, TP53BP2, TPST2, TRAPPC6B, TRAPPC8, TRIM24, TRIP11, TSN, TTC17, TTI2, TUBGCP5, UBAP2, UBAP2L, UBR3, UBXN2A, UFL1, USP12, USP9X, VCAN, WAC, WDFY2, YAP1, ZC3H3, ZFC3H1, ZMYM4, ZMYM5

Column: 42003_2022_4263_MOESM2_ESM.pdf-0-Gene_name
Caption: motility of H group was 0.94, while that of L group was 0.40 (Fig. **1**)  Supplementary Information
Genes (23): ABCB5, ATAD2B, BIRC6, BRWD1, CCDC18, CCDC30, CHD2, COG3, DCAF6, DTNB, IQGAP2, KMT2C, MYO9A, NEK1, PATJ, SEC24A, SLC5A10, SMARCC1, TRIM24, UBAP2, UBR3, ULK4, USP47

Column: 42003_2022_4263_MOESM8_ESM.xlsx-Fig_4c-Fig_4c_A_network_of_two_important_circRNAs_their_target_DEMs_target_genes_and_related_pathways; 42003_2022_4263_MOESM8_ESM.xlsx-Fig_4c-Unnamed_1
Caption: accession number GSE216966. The source data behind the graphs are available in Supplementary Data **5**  Supplementary Data 5
Genes (388): ACTB, ACTN1, ACTN4, ADCY3, ADCY7, ADCY9, ADRA1A, ADRA1B, ALDOA, ALDOC, ANGPT1, ANGPT2, APC, APC2, ARHGAP35, ARNT, ARRB1, ARRB2, ASPH, ATF4, ATP2A1, ATP2A2, ATP2A3, ATP2B1, ATP2B2, ATP2B4, ATP6V1A, ATP6V1H, BCAR1, BDKRB2, BIRC3, BRAF, CACNA1E, CACNA1F, CACNA1G, CACNA1H, CACNA1I, CACNA1S, CACNA2D2, CACNA2D3, CACNB1, CACNG3, CACNG5, CALM1, CAMK2G, CASP7, CASP9, CAV3, CCL5, CCND1, CD19, CD38, CHD8, CHRM2, CHRM3, COL1A1, COL2A1, COL4A2, COL4A4, COL4A5, COL4A6, COL6A3, COL6A6, COL9A1, COMP, CREB1, CREB3L1, CREB3L2, CREB3L3, CREB5, CREBBP, CRTC2, CSF1, CSF1R, CSF3R, CTBP1, CTBP2, CTNNB1, CXCL10, CXCL2, CXCR4, CYSLTR1, DAAM2, DAXX, DDIT4, DOCK1, DUSP1, DUSP2, DUSP3, DUSP4, DUSP5, DUSP6, EDN1, EDNRB, EFNA1, EFNA4, EIF4E, EIF4E2, ELK4, ENO2, ENO3, EP300, EPHA2, EPOR, ERBB2, EREG, ERG, ETV5, F2R, FASLG, FGF1, FGF19, FGF23, FGF5, FGFR1, FGFR2, FGFR3, FGFR4, FLNA, FLNB, FLNC, FLT1, FLT4, FN1, FOS, FOXO3, FZD1, FZD3, FZD4, FZD5, FZD7, FZD8, G6PC2, G6PC3, GADD45A, GADD45B, GAPDH, GH1, GHR, GNA11, GRB2, GRIN2C, GRIN2D, GRM5, GRPR, GYS1, HGF, HK1, HK2, HK3, HRC, HRH2, HSPA1L, HTR2A, ICAM1, IFNAR1, IFNGR1, IGF1, IGF1R, IKBKG, IL18R1, IL1R1, IL1RAP, IL2, IL6R, IL7, INSR, INSRR, INVS, IRF1, IRS1, ITGA1, ITGA10, ITGA11, ITGA2, ITGA3, ITGA6, ITGA7, ITGB5, ITGB6, ITGB8, ITPKC, ITPR3, JAG1, JAK2, KRAS, LAMA1, LAMB2, LAMB3, LAMC1, LAMC2, LAMC3, LAMTOR2, LAMTOR3, LIF, LPAR2, LPAR5, LRP6, MAGI2, MAP2K3, MAP2K5, MAP3K1, MAP3K13, MAP3K14, MAP3K7, MAP4K2, MAPK10, MAPK14, MAPK3, MAPK7, MAPK8IP1, MAPK8IP3, MAPKAPK3, MAPKAPK5, MAPT, MCL1, MCU, MECOM, MEF2C, MET, MKNK2, MMP3, MMP7, MRAS, MTCP1, MTOR, MYB, MYD88, MYL10, MYL2, MYL9, MYLK, MYLK3, NFATC1, NFATC3, NGFR, NLK, NOD2, NOS1, NOS3, NRAS, NTRK1, NTRK2, OSMR, OXTR, P2RX1, P2RX3, P2RX6, P2RX7, PAK2, PAK4, PAK6, PCK1, PDGFA, PDGFRA, PDGFRB, PDHB, PFKFB3, PGK1, PHKB, PHLPP1, PHLPP2, PIK3AP1, PIK3CA, PIK3CD, PKN1, PKN3, PLA2G4A, PLCB1, PLCD1, PLCD3, PLCE1, PLCG1, PLCG2, PPARD, PPIF, PPM1A, PPP1CA, PPP1CB, PPP1R12B, PPP2R1A, PPP2R2C, PPP2R3A, PPP2R5E, PRICKLE2, PRICKLE3, PRKAA2, PRKCA, PRKCB, PRL, PTPN5, PTPN7, RAC1, RAP1A, RAPGEF2, RASA1, RASA2, RASGRF1, RASGRF2, RASGRP2, RASGRP4, RBL2, RHEB, RICTOR, RNF152, ROCK1, ROCK2, ROR2, RPS6KA1, RPS6KA3, RPS6KA4, RPS6KB1, RPS6KB2, RPTOR, RRAGB, RYR2, SESN2, SFRP5, SGK1, SHC1, SIAH1, SLC25A5, SLC8A1, SLC8A3, SOS1, SOS2, SOX17, SRC, SRF, STAT3, STIM1, STK11, STK4, STMN1, SYK, TAB1, TAB2, TACR1, TACR2, TAOK2, TAOK3, TCF7, TCF7L2, TEK, TF, TGFBR2, THBS1, THBS2, THBS3, THBS4, TLN1, TLN2, TLR4, TMPRSS2, TNC, TNFAIP3, TNFRSF1A, TNR, TNXB, TRADD, TRAF1, TRAF5, TRAF6, TRDN, TRHR, TSC2, ULK1, ULK2, VAV1, VAV2, VCL, VEGFC, VEGFD, VWF, WDR59, WNT10A, WNT10B, WNT11, WNT2, WNT2B, WNT3A, WNT5A, WNT5B, WNT6, WNT7B, XIAP, YWHAQ, ZEB1
